Gene lists read by software from the paper's tables and supplementary files (Rummagene). Names were converted to human gene symbols, whatever the organism studied; row order is not kept.

Genes (13): E2F1, GATA1, JUN, NFKB1, RELA, RUNX1, SIRT1, SP1, SPI1, STAT1, STAT3, TP53, YY1
Column: GR2022-5672384.nxml--Shared_TFs
Caption: (>30) of interactions within the network were TP53, IL4, MPO, ELANE, FOS, and CD86 (**Table 3**)  The top 30 hub proteins identified in the topological analysis of the PPI network of DEGs2TP53IL4MPOELANEFOSCD86HPSOCS3ICAM1SNRPGORM2RBX1ARG1FPR2UBE2D1CAMPBPIRPS15ADEFA4RPS17RPS21RPL31MAPK14CTSGCD79APLAURPL39ORM1NDUFA4LTF

Genes (30): ARG1, BPI, CAMP, CD79A, CD86, COXFA4, CTSG, DEFA4, ELANE, FOS, FPR2, HP, ICAM1, IL4, LTF, MAPK14, MPO, ORM1, ORM2, PLAU, RBX1, RPL31, RPL39, RPS15A, RPS17, RPS21, SNRPG, SOCS3, TP53, UBE2D1
Column: GR2022-5672384.nxml--Gene

Paper: PMC9192329
